Gene lists read by software from the paper's tables and supplementary files (Rummagene). Names were converted to human gene symbols, whatever the organism studied; row order is not kept.

Genes (479): DAG1 RAMP1 MGAT4B MGAT1 COG1 NDST4 ADAMTS5 HS3ST6 ALG12 MFNG GMPPA B4GALT5 APP PSMC1 DPY19L2 ADAMTS3 SLC35A1 B4GALT4 NGLY1 SDC3 ALG10B SLC35D1 VCP GAL3ST2 DERL3 CSGALNACT2 GYG2 B3GALT1 CAD BCAN OGT CHPF2 B4GALT6 ST6GAL2 GLT6D1 GORASP1 DDOST NDST3 PRKCSH GAL3ST3 B3GALT5 LMAN1L B3GALT6 XXYLT1 ST8SIA2 MPI MARCHF6 ANK2 DOLK SLC35A2 MAN1C1 EXTL1 TUSC3 ST8SIA1 RXYLT1 HS2ST1 ASGR2 GALNT15 UBA52 CHST14 MGAT5 CD55 ZC3H12A EXTL3 GYG1 CHST5 ADAMTS12 SEC61B GYS1 GPC1 MT3 TET1 CHST2 B3GNT6 HS6ST1 GNE GMPPB PIGB NPL ANK1 SLC35A3 GAS2 NCF1 B3GALT4 PIGC ST6GAL1 GALNT6 GAS1 B4GALNT1 CHST6 MAPK3 C1GALT1 B4GALNT3 ERP29 BET1 PIGF EXTL2 CHST13 IL15 PIGQ VCAN TET2 ST8SIA4 ADAMTSL5 FPGT SRD5A3 SLC35H1 STX5 ADAMTS15 B3GNT2 A4GNT DCN POMT2 CANX PGM1 ST3GAL1 GMDS HEXA SEC22B FUCA1 AMDHD2 HEXB SDC4 GALNTL6 MOGS NANP PLOD1 SEC24D TET3 SEL1L PIGA A3GALT2 MGAT2 HS6ST2 SEC62 ALG1 ST6GALNAC1 POFUT1 RFNG UGGT2 ALG2 CHST12 MAN2B1 SRP9 GALNT14 GALNT16 NANS RNF139 GFPT2 STT3B GALNT5 MAN1A2 HYOU1 GOSR2 GNPNAT1 SPON2 RPN2 GALNT8 GALNT10 POMK GALT B3GNT4 PIGP COG4 GXYLT1 AGER GALK1 HSPA5 MAN2C1 HMGB1 VEGFB B4GALNT4 UBC UGCG ST6GALNAC2 B3GNT5 B4GALT1 MAPK1 SEC24C PIGV GALE TRIM13 COG8 DAD1 HAS2 SDC1 GANAB POMT1 DHDDS NUS1 RPS27A NOTCH1 GFUS ARFGEF1 SEC23A ALG10 COG3 CHSY1 CALR POGLUT2 ART1 B3GNT8 C1GALT1C1 HS3ST3A1 B3GALT2 POGLUT1 DOLPP1 ARF4 LMAN2 PRELP PREB TMTC1 DPY19L3 MAN1A1 FUT6 NDST2 ST8SIA3 POFUT3 SRPRB COG2 ST6GALNAC4 GALNT4 DPM2 GALNT3 LFNG PKM VPS13B TMTC3 AMFR ALG3 ST3GAL4 GCNT4 SLC51B CHST15 ALG6 MAN2A2 UST GALNTL5 APOB CHST1 RAD23B B3GAT1 GOSR1 SLC35D2 EDEM2 XYLT1 B4GALNT2 EDEM1 ALG13 PIGZ DPY19L4 CHST4 ST3GAL2 PMM2 CRPPA EPHA5 MGAT5B PIGL PIGM UGT3A1 ALG5 LARGE1 LRPAP1 RP9 ABO EDN1 GCNT2 STX17 LMAN2L FUT2 UGT8 PMM1 CMAS EDEM3 ADAMTS7 POMGNT1 FUT8 EXT1 MAGT1 RPN1 COLGALT2 FUT9 GAL3ST4 CHST9 NAGK OS9 COG5 CHST3 XYLT2 GALNT11 TMTC2 MAN1B1 OSTC FUOM SEC61A2 DPM3 TMEM59 GLB1 BGN GALNT1 NUDT14 EOGT CHST10 OST4 GALNT12 ACAN ALG8 RNF185 GOLGA2 ST3GAL3 UBA1 SEC63 DNAJC3 KRTCAP2 B4GAT1 ST8SIA6 COLGALT1 UBXN1 ALG9 ALG14 MPDU1 B4GALT3 GGTA1 ENTPD5 SAA1 RNF5 SDC2 ST6GALNAC5 SEC31A GBGT1 SLC35C1 LUM GALNT17 ARSB HS3ST2 COG6 MGAT3 ST6GALNAC6 RFT1 RNF103 POMGNT2 ST3GAL6 INS B3GALNT1 ALG11 GBA2 YKT6 MAN2A1 HSPG2 PIGW ADAMTS8 POFUT4 POFUT2 HAS1 B3GAT3 CSGALNACT1 PLOD2 MGAT4A FUT5 ADAMTS13 HAS3 GALNT7 SEC61A1 ST3GAL5 ST8SIA5 CA8 DERL2 ENGASE CHST8 UGT1A6 DPM1 B3GNT9 ABCA2 ALG1L2 GCNT7 B3GNT3 SEC13 GALNT2 CHP1 SRPRA NDST1 SEC24A CHST7 GXYLT2 MLEC LMAN1 UMOD HS3ST3B1 FCSK ST6GALNAC3 GALNT13 SSR4 FUT3 TMEM165 HS3ST1 A4GALT AGRN PIGU TMTC4 HS3ST4 STT3A BET1L PIGY PSEN1 TMEM260 HS6ST3 B3GAT2 CHST11 SEMA5A MANEA SLC35B4 NEU3 FKTN B3GLCT THBS2 UBB GCNT1 PIGH SAR1B COG7 RAB1B CHPF DPY19L1 NEU4 MGAT4D RAB1A GALNT9 NCAN PLOD3 SVIP CKAP4 RENBP HS3ST5 SLC39A8 ACER2 B4GALT2 ADAMTS1 FUT4 TRAK1 ASGR1 C1GALT1C1L PDIA3 FUT1 GALNT18 B3GALNT2 ANK3 SCGB1A1 B3GNT7 LIN28A GCNT3 MGAT4C SEC24B QTGAL OGA LARGE2 SYVN1 NEU2 PIGX UBE2J1 POGLUT3 DERL1 THBS1 TMEM258 UGGT1 B4GALT7 SEC61G NEU1 GPC3 ASPNAT UAP1 GAL3ST1 FKRP PGM3 FUT7 GFPT1 SRI TH DPAGT1 EXT2
Column: Table1.xls-Supplementary_Table_S1-Supplementary_Table_S1

Genes (35): ALG3 BCAN ACAN SRPRB XXYLT1 GCNT2 ADAMTS8 ADAMTS7 VEGFB NEU4 GAS2 RPN1 NCF1 HS6ST3 FUT2 CMAS ANK2 HAS3 GALNT8 ST3GAL4 LMAN1L MT3 CHST1 FUT7 DERL3 MAN1A1 GALNT13 CHST7 GMDS MAN1C1 SRD5A3 B4GALNT4 BGN SCGB1A1 MFNG
Column: Table1.xls-Supplementary_Table_S2-Supplementary_Table_S2

Paper: PMC11759290
